Paper: PMC9097970
Gene lists read by software from the paper's tables and supplementary files (Rummagene). Names were converted to human gene symbols, whatever the organism studied; row order is not kept.

Column: nihms-1800811.nxml--Ensemble_ID
Caption: 4 when testing H0j : γj = 0 versus Haj : γj = 1 (**Table 1**)  Transcripts significant from the regression-based variable inclusion indicator Bayesian ordinal model when testing H0j : γj = 0 versus Haj : γj = 1 using the Bayes factor and a threshold of 4. Annotation information obtained on 28 February 2022 from https://www.ncbi.nlm.nih.gov/gene, https://www.genecards.org, and https://lncipedia.orgRGS11CAPN6NXT2KDM3AP4HA1HS3ST3B1SH3BP5KRT85CHADPPIGCCDC102BTHAP8CWC22IL22RA2SP8CMTM5NETO1KCNMB3Pseudogene, parent NAP1L4P1HERC2P3SNTNZNF98LINC00970RAB6C-AS1Pseudogene, parent ATP6V0CP1Pseudogene, parent KDM3AP1DUX4L26LINC01563lnc-ALDH7A1-1Pseudogene, parent HSPE1KHDC1Llnc-TRAPPC6B-1LINC00924lnc-OPRK1-2lnc-ZNF517-4MIR4737PRR29-AS1lnc-CBLN2-1Pseudogene, parent SAP30lnc-PAPD7-2Lnc-TTC27-9
Genes (21): CAPN6, CCDC102B, CHAD, CMTM5, CWC22, HS3ST3B1, IL22RA2, KCNMB3, KDM3A, KHDC1L, KRT85, NETO1, NXT2, P4HA1, PPIG, RGS11, SH3BP5, SNTN, SP8, THAP8, ZNF98
